Paper: PMC12128320
Source: Rummagene, which extracts columns of genes from supplementary tables. Genes are given as human symbols even where the study used another organism, and not in the table's order.

Column: 12711_2025_Article_970.nxml-Table_3-Gene_symbol
Genes (30): RANBP17, XKR4, ATP6V0E1, BOD1, GFM2, NKX2-5, NEURL1B, ARRDC3, LAP3, MOS, DUSP1, RPS20, TMEM68, ENC1, CPEB4, FAM184B, FAM169A, LYN, RPL26L1, STC2, NPM1, CREBRF, ERGIC1, LCORL, PLAG1, ADGRV1, CHCHD7, BNIP1, SDR16C5, SH3PXD2B

Column: 12711_2025_Article_970.nxml-Table_4-Symbol
Genes (20): MAFK, TENT4B, ARRDC3, KCNE2, C21orf140, ADCY7, MRPS6, KCNE1, ADGRV1, ATP5PO, FBXW7, IFNGR2, GPT2, ZNF423, SMIM11, DNAJA2, CALCOCO1, DNAJC28, CRYZL1, BRD7

Column: 12711_2025_Article_970.nxml-Table_5-Symbol
Genes (9): RPL26L1, DUSP1, STC2, BNIP1, CREBRF, ATP6V0E1, ERGIC1, LNX1, NKX2-5

Column: 12711_2025_Article_970.nxml-Table_6-Symbol
Genes (8): POLR3G, RDH14, MEF2C, MBLAC2, UQCC2, ADGRV1, CETN3, ARRDC3
